Paper: PMC3478459
Source: Rummagene, which extracts columns of genes from supplementary tables. Genes are given as human symbols even where the study used another organism, and not in the table's order.

Column: oncotarget-08-824.nxml--Gene_Symbol
Caption: Using Maxstat R function and Benjamini-Hochberg multiple testing correction [**1**]  List of the 27 probe sets associated with poor prognosis in CN-AML patientsGene symbol, adjusted P-value and hazard ratios (HR) are given for each gene. Probe sets are sorted by decreasing HRWBP5PCCAFRMD8---SOCS2FHL1NPDC1LTBP3ENAHTM4SF1LOC100506076 /// LOC100506123PRTFDC1FRMD4BMYO1BIQCJ-SCHIP1LOC100287616TCF4MSI2SCN9AGOLGA8AHIST1H2ACKIAA0125MXRA7
Genes (19): ENAH FHL1 FRMD4B FRMD8 GOLGA8A H2AC6 IQCJ-SCHIP1 LTBP3 MSI2 MXRA7 MYO1B NPDC1 PCCA PRTFDC1 SCN9A SOCS2 TCEAL9 TCF4 TM4SF1
